Paper: PMC4921922
Source: Rummagene, which extracts columns of genes from supplementary tables. Genes are given as human symbols even where the study used another organism, and not in the table's order.

Column: srep28637.nxml--Target_gene
Caption: we identified a list of miRNA candidates affected by DDX3 knockdown in HepG2 cells (**Table 2**)  Functional classification of miRNA candidates affected by DDX3 knockdown in HepG2 cellsBMI1SOX2KLF4c-MYCNANOGOCT4SOX4SALL4CCNG2WNT1CLDN11GATA6CDX2C/EBPβZBTB10ABLZEB1CKBEPHB2HMGA2TWIST1MTDH
Genes (19): BMI1, CCNG2, CDX2, CKB, CLDN11, EPHB2, GATA6, HMGA2, KLF4, MTDH, NANOG, POU5F1, SALL4, SOX2, SOX4, TWIST1, WNT1, ZBTB10, ZEB1
